Paper: PMC6339299
Gene lists read by software from the paper's tables and supplementary files (Rummagene). Names were converted to human gene symbols, whatever the organism studied; row order is not kept.

Column: 12859_2019_2599_MOESM2_ESM.xlsx-Top300gene-DESeq2
Caption: list of the 300 top-ranked genes for each tool are given in Additional file **2**  Results of the Gene Ontology Process enrichment analysis of the 300 top-ranked DE genes and the list of the 300 top-ranked genes for each tool. (XLSX 115 kb)
Genes (269): ABHD8, ACBD3, ACTA2, ACTB, ACTN1, ADAM15, ADAM9, AEBP1, AGA, AGFG1, AHNAK, AKAP13, AKT1, AMFR, AMOTL1, ANKIB1, ANO6, ANXA1, ANXA2, ANXA3, ANXA5, AP3S1, APP, ARPC1B, ATL3, ATN1, ATP6AP1, AXL, B2M, BASP1, BDNF, BGN, BIN1, BMP1, BMPR1A, BNIP2, BSG, BTG2, CALD1, CALR, CALU, CAMK1, CAMK2D, CAPN2, CAV1, CAVIN1, CCN1, CCN2, CCN4, CCND2, CCNG1, CD109, CD44, CD81, CDIPT, CDKN1A, CENPB, CHID1, CHPF, CKAP4, CLPTM1L, COL12A1, COL1A1, COL1A2, COL4A1, COL4A2, COL4A5, COL5A1, COL5A2, COL6A1, COL8A1, CORO1B, CPE, CREB3L1, CRIM1, CRYAB, CTSB, CTSD, CXCL12, CYP1B1, DBN1, DENND5A, DNAJB4, DYNLL2, DYNLT3, EFEMP1, EFNA5, EHD2, EID1, EMILIN1, EMP1, ERGIC1, ESD, EXT2, F2R, FAM114A1, FAT1, FBLN2, FBLN5, FLNB, FLNC, FLRT2, FN1, FNDC3B, FST, FSTL1, FURIN, GADD45G, GAS6, GASK1B, GNAI2, GNAS, GNS, GOLIM4, GP1BB, GPC4, GPX8, GRIA3, GSK3B, GSN, GSTO1, HMGA2, HMOX1, HSPG2, ID3, IFITM1, IGF1R, IGF2R, IGFBP7, ITGB1, ITM2B, ITM2C, KIF1C, KLF6, LAMP1, LATS2, LBH, LGALS1, LOX, LOXL2, LPP, LRP1, LRRC58, LTBP3, LY6S, MAN2A1, MARCKS, MBNL1, MFGE8, MIDN, MKNK2, MMP14, MMP2, MRC2, MXRA8, MYH9, NDN, NIBAN2, NISCH, NPTN, NRP1, NXN, OSTF1, PAK3, PBX1, PCDHGA1, PCDHGA10, PCDHGA11, PCDHGA12, PCDHGA2, PCDHGA3, PCDHGA4, PCDHGA5, PCDHGA6, PCDHGA7, PCDHGA8, PCDHGA9, PCDHGB1, PCDHGB2, PCDHGB4, PCDHGB5, PCDHGB6, PCDHGB7, PCDHGC3, PCDHGC4, PCDHGC5, PDIA3, PHLDB2, PLEC, PLS3, PMEPA1, POU5F1, PRKAR1A, PRNP, PRRX2, PRSS23, PSAP, PXDN, QSOX1, RAB8A, RBMS1, RC3H2, RCN2, RELA, REXO2, RFLNB, RHOB, RHOBTB3, RHOQ, RPL29, RPL34, RPLP1, RRBP1, RXRA, S100A11, S100A6, SAMD4A, SCARF2, SDC1, SDC3, SEC24D, SERINC1, SERPINE1, SERPINE2, SERPINH1, SETBP1, SETD7, SGPL1, SH3BGRL, SIDT2, SLC39A1, SLC39A6, SNAI1, SOX4, SPARC, ST3GAL5, SURF4, SYNPO, TAGLN, THBD, THBS1, TIMP2, TIMP3, TINAGL1, TLN1, TMED2, TMEM132A, TMEM176B, TMEM50A, TMSB4X, TNC, TNS1, TPM1, TPM4, TRIM44, TSC22D2, TTLL3, TUBA1A, TWSG1, TXNDC5, VIM, VOPP1, WLS, WSB2, YIPF3, YWHAB, ZBTB4, ZFHX3, ZYX

Column: 12859_2019_2599_MOESM2_ESM.xlsx-Top300gene-edgeR
Genes (237): ACTA2, ACTB, ACTN1, ADD1, AEBP1, AGFG1, AHNAK, AKAP13, AKT1, AMOTL1, ANKIB1, ANXA1, ANXA2, ANXA3, ANXA5, APOE, APP, ARPC1B, B2M, BASP1, BEND4, BEX1, BEX4, BGN, BIN1, BMPR1A, BSG, BTG2, CALD1, CALR, CAMK1, CAMK2D, CAPN2, CAV1, CAVIN1, CCN1, CCN4, CCND2, CCNG1, CD44, CD81, CDH11, CDKN1A, CHCHD10, CKAP4, CLPTM1L, COL11A1, COL12A1, COL1A1, COL1A2, COL4A1, COL4A2, COL5A1, COL5A2, COL6A1, COL8A1, CPE, CREB3L1, CRIM1, CRIPTO, CRYAB, CTSA, CTSB, CTSD, DAB2, DBN1, DDOST, DENND5A, DNAJB4, DYNLL2, DYNLT3, EFCC1, EHD2, EMP1, ERGIC1, ESD, ESRRB, ETS1, F2R, FAT1, FBLN5, FBN1, FLNA, FLNB, FLRT2, FN1, FST, FSTL1, FURIN, GADD45G, GAPDH, GASK1B, GNAI2, GNAS, GOLIM4, GRB10, GSN, GSTO1, GTF3C1, H2AZ1, HDAC7, HMGA1, HMGB2, ID3, IFITM1, IGF2R, IGFBP7, IHO1, ITGAV, ITGB1, ITM2C, KCTD10, KIF1C, KLF6, KLHL31, L1TD1, LAMP1, LAMP2, LGALS1, LOXL2, LPP, LRP1, LRRC34, LYNX1, MAFF, MAN2A1, MARCKS, MBNL1, MFGE8, MGAT2, MKNK2, MMP2, MRC2, MYADM, MYCBP2, MYH9, MYL6, NECTIN1, NFIA, NFIC, NIBAN2, NPM1, NRP1, P4HB, PAK3, PDIA3, PHLDB1, PHLDB2, PLS3, PMEPA1, POU5F1, PRNP, PRSS23, PSAP, RBMS3, RCN2, RELA, REXO2, RFLNB, RHEB, RHOA, RHOB, RHOBTB3, RHOQ, RPL10A, RPL13, RPL29, RPL3, RPL34, RPL4, RPL7, RPL8, RPLP1, RPS20, RPS23, RPS3, RPS5, RPS6, RPSA, RRAGA, RTN4, S100A11, S100A6, SAR1A, SCARF2, SDC1, SDC3, SEC24D, SENP5, SERINC1, SERPINE2, SERPINH1, SET, SETBP1, SH3BGRL, SH3PXD2A, SIDT2, SLC39A6, SLC39A7, SOX2, SOX4, SPARC, ST3GAL5, STOM, TAGLN, THBS1, TIMP2, TIMP3, TLN1, TMED2, TMEM132A, TMEM176B, TMSB4X, TNC, TNS1, TPM1, TPM4, TRH, TSC22D2, TTLL3, TUBA1A, TXNDC5, UCP2, UNC5B, UPP1, UTF1, VIM, VTI1B, WSB2, YIPF3, YWHAB, ZBTB4, ZFC3H1, ZFHX3, ZFP42, ZNRF2, ZYX

Column: 12859_2019_2599_MOESM2_ESM.xlsx-Top300gene-scDD
Genes (277): AAMP, ACADL, ACBD3, ACTG1, ACTR1B, ACTR3, ADAM19, ADAMTSL5, ADHFE1, ADIPOR1, AEBP1, AGFG1, AIFM2, AKAP12, ALDH3A2, ANAPC16, ANXA6, AP3D1, APAF1, ARHGDIA, ARL1, ARL4C, ARL8A, ARPC2, ARPC5, ATP2B1, ATP5F1B, ATP5F1D, ATP5MC1, ATP5PD, BCLAF1, BCS1L, BIVM, BLOC1S1, BPTF, BSG, BTG2, CAB39, CANX, CAPN2, CAVIN1, CAVIN2, CBARP, CCDC6, CCN2, CD63, CDC42BPA, CDK18, CDK4, CEP170, CFLAR, CHCHD10, CISD1, CKAP4, CNN2, CNOT8, CNPY2, COL3A1, COL5A2, COL6A1, COL6A2, COP1, COPS8, COPS9, COX5B, CRK, CSTB, CTDSP1, CTDSP2, CUL3, DBI, DCAF7, DCN, DCTN2, DDR2, DDX18, DDX21, DDX5, DEGS1, DNAJB12, DSTYK, DUSP6, E2F7, EFEMP1, EHBP1, EIF4E2, EIF5B, EPHX1, ESYT1, FBXO30, FBXW11, FGD6, FGF18, FHL2, FKBP10, FLII, FLT4, FN1, FZD2, FZD7, GABARAP, GALK1, GJA1, GLIPR1, GLS, GNS, GPX3, GSTT2, HDLBP, HMG20B, HMGA2, HSP90B1, HSPD1, IDH1, IER5, IKBIP, IKZF2, IMP4, ITM2C, KDSR, KIF1C, KPNB1, LAMA4, LEFTY2, LLPH, LPGAT1, LRP1, LRRFIP1, LUC7L3, MAFG, MAPK9, MDM2, MED16, METAP2, METTL21A, MIDN, MKNK2, MOB4, MPZL1, MRPL42, MSRB3, MYH10, MYO1C, NAB1, NAP1L1, NCK2, NDUFB3, NEDD1, NEK7, NENF, NFE2L1, NME1, NMT1, NPLOC4, NSF, NUDT4, NUS1, NXN, OS9, P4HA1, P4HB, PALM, PAM, PCBP3, PDXK, PERP, PEX19, PHF23, PHF3, PIP5K1C, PLEKHJ1, PLPP2, PLSCR3, PPA1, PPP2CA, PPP4R3B, PRDX6, PRRX1, PSAP, PSMD1, PSMD3, PTGES3, PTP4A1, PTPN14, PTTG1IP, QSOX1, RAB21, RAB32, RAB34, RALB, RALGPS2, RANBP2, RAP1B, RB1CC1, RETREG3, RNF185, RO60, RPL37A, RPL38, RPL41, RPS27A, RRP1, RXYLT1, SAR1A, SBNO2, SDHC, SEC61G, SEC63, SELP, SERINC1, SERPINE2, SF3B1, SF3B5, SGK1, SGPL1, SHMT2, SIRT7, SLC25A11, SLC25A3, SLC35E3, SLC38A10, SMAP1, SMURF2, SMYD2, SNF8, SPAG9, SQSTM1, SRP9, SRR, STK17B, STX7, SULF1, SUMO3, SYNE1, SYNGR2, TAGLN2, TBC1D16, TBC1D8, TCEA1, TGFB2, TIMM13, TIMP2, TIMP3, TLE5, TMBIM4, TMCC3, TMEM131, TMTC3, TNFAIP1, TNS1, TOR1AIP1, TOR1AIP2, TRAK2, TRAM1, TRAPPC10, TRIP12, TSEN54, TSN, TSPAN31, TXNRD1, TYSND1, UBE2B, UBE2F, UBE2W, UCK2, UGGT1, UNC5B, UQCR11, UQCRQ, USP40, VAMP2, VAT1, VEZF1, VIP, VMP1, WDR26, XPOT

Column: 12859_2019_2599_MOESM2_ESM.xlsx-Top300gene-EMDomics
Genes (283): ACTA2, ACTN1, ADAM9, ADD1, ADIPOR1, AGA, AHNAK, AK1, AKT1, ANXA1, ANXA2, ANXA3, ANXA5, AP3S1, APP, ARF4, ARF5, ARPC1B, ARPC2, ARPC5, ATP6AP1, ATP6V0C, ATP6V0E1, ATP6V1F, B2M, BASP1, BCAP31, BGN, BMP1, BSG, BTG2, CALD1, CALR, CALU, CAPN2, CAPNS1, CAPZA2, CAV1, CAVIN1, CCN1, CCN2, CCN4, CCND2, CCNG1, CD44, CD81, CDKN1A, CDKN2A, CENPB, CFL2, CHMP5, CKAP4, CMPK1, CNN2, COL12A1, COL1A1, COL1A2, COL4A2, COL5A1, COL5A2, COL8A1, COMMD3, COPS9, CPE, CRIM1, CRIP2, CRYAB, CST3, CTSA, CTSB, CTSD, CYB5A, CYP1B1, DAP, DAZAP2, DBI, DBN1, DEGS1, DERL1, DNAJB4, DRAP1, DYNC1I2, DYNLL2, DYNLRB1, DYNLT3, EFEMP2, EHD2, EI24, EMP3, EPHX1, ERGIC1, ESD, F2R, FAM114A1, FAM120A, FKBP1A, FLNA, FN1, FNDC3B, FSCN1, FST, FSTL1, GABARAP, GADD45G, GASK1B, GNAI2, GNAS, GNB1, GOLIM4, GORASP2, GPC4, GPX3, GPX8, GRB10, GRINA, GRN, GSN, GSTO1, GSTP1, HMGA2, HMOX1, ID3, IGFBP7, INHBA, ITGAV, ITGB1, ITM2B, ITM2C, KCTD10, KLF6, LAMP1, LAMP2, LGALS1, LHFPL6, LMNA, LOX, LY6S, MAEA, MAGED1, MAN2A1, MANF, MAP1LC3A, MAPK3, MARCKS, MBNL2, MCFD2, MEA1, MFGE8, MGAT2, MGP, MIDN, MLEC, MMP2, MPC2, MRPL33, MRPS21, MSRB3, MTCH1, MTPN, MYADM, MYL6, MYL9, NDN, NIBAN2, NPDC1, NPTN, NRP1, OAT, OSTF1, P4HB, PCDHGA1, PCDHGA11, PCDHGA12, PCDHGA2, PCDHGA3, PCDHGA5, PCDHGA6, PCDHGA8, PCDHGB1, PCDHGB2, PCDHGB4, PCDHGB5, PCDHGB7, PCDHGC3, PCDHGC4, PCDHGC5, PCOLCE, PDIA3, PDLIM7, PHLDA3, PLD3, PLS3, PLSCR3, PMP22, POU5F1, PPIC, PPP1R14B, PPP2CB, PRDX5, PRKAR1A, PRNP, PRRX2, PRSS23, PSAP, PTMS, QSOX1, RAB2A, RBMS1, RCN2, RCN3, REEP5, REXO2, RFLNB, RHEB, RHOA, RHOB, RHOC, RNASEK, ROMO1, RPL34, RSU1, RTN4, S100A10, S100A11, S100A4, S100A6, SAR1A, SARAF, SCOC, SDC1, SDC2, SELENOK, SELENOM, SELENOW, SERF1A, SERINC1, SERPINE1, SERPINE2, SERPINH1, SH3BGRL, SH3BGRL3, SLC25A4, SLC39A6, SLC39A7, SPARC, SQSTM1, SURF4, TAF10, TAGLN, TAX1BP3, THBS1, TIMP2, TIMP3, TLE5, TM4SF1, TM9SF3, TMED2, TMED3, TMED9, TMEM50A, TMEM59, TNC, TNFRSF12A, TPM1, TPM2, TPM4, TSPAN3, TSPAN4, TSPO, TXNDC5, UBC, UBE2M, UNC5B, VAPA, VCP, VIM, VMP1, VTI1B, WDR1, WLS, WSB2, YWHAB, ZYX

Column: 12859_2019_2599_MOESM2_ESM.xlsx-Top300gene-MAST
Genes (244): ABI1, ACTN1, ADAM15, AHNAK, AKT1, AMFR, ANXA1, ANXA2, ANXA3, ANXA5, APOE, APP, ARPC1B, AXL, B2M, BASP1, BEX1, BEX4, BGN, BIRC5, BMP1, BTG3, CALD1, CALR, CAPN2, CAPNS1, CAVIN1, CCN4, CCND2, CD44, CD63, CDC42BPA, CDCA7, CDCA8, CDH11, CENPB, CHCHD10, CKAP4, CKB, CLDN6, CNN2, COL12A1, COL1A1, COL5A1, COL5A2, COL8A1, CPE, CRIM1, CRIPTO, CRYAB, CTSD, CUL1, DCTPP1, DDR2, DENND5A, DPY30, DRAP1, DYNLL2, EFCC1, EFNB1, EHD2, ELOVL1, EPHX1, ERGIC1, ESD, ESRRB, FAM114A1, FBN1, FGF4, FKBP1A, FLNA, FLNC, FMR1NB, FN1, FNDC3B, FOXH1, FSTL1, FXYD6, GMNN, GNAS, GNS, GRB10, GRIA3, GSN, GSTO1, H2AC8, H2BC12, H2BC14, HMGB2, HNRNPA0, HNRNPA1, HSF2BP, ID3, IFITM1, IGF2R, IGFBP7, ITGB1, ITM2C, KIF11, KIF1C, KLF5, KLF6, L1TD1, LAMP1, LBH, LEFTY1, LEFTY2, LGALS1, LIN28A, LMNA, LOX, LRP1, LRRC34, MANF, MAPRE1, MARCKS, MBNL2, MCM7, MFGE8, MGAT2, MMP14, MND1, MPC2, MSH6, MSRB3, MTFR1L, MYADM, MYBL2, MYCN, MYO1C, NASP, NDUFB9, NENF, NFIC, NIBAN2, NISCH, NRP1, OOEP, P4HB, PAK3, PALM2AKAP2, PARVA, PCDHGA1, PCDHGA10, PCDHGA11, PCDHGA12, PCDHGA2, PCDHGA3, PCDHGA4, PCDHGA5, PCDHGA6, PCDHGA7, PCDHGA8, PCDHGA9, PCDHGB1, PCDHGB2, PCDHGB4, PCDHGB5, PCDHGB6, PCDHGB7, PCDHGC3, PCDHGC4, PCDHGC5, PCNT, PDIA3, PDP2, PEX13, PGC, PHLDA3, PLS3, PMEPA1, POLA1, POU5F1, PRDX5, PRKAR1A, PRPS1, PRRX2, PRSS23, PSAP, PTPN14, PXDN, PYCARD, RALGPS2, RCN1, RCN2, REXO2, RHOB, RIF1, RPAP3, RPL4, RRBP1, RTEL1, RXYLT1, S100A11, S100A6, SALL1, SAR1A, SARAF, SERINC1, SERINC3, SERPINH1, SHMT1, SINHCAF, SLC2A3, SLC39A1, SLC39A13, SLC39A7, SOX2, SPARC, ST3GAL5, STMN1, STMN2, SUCLG2, SURF4, SYNGR1, TAGLN, TBX3, TCL1A, TET1, TIMP3, TJP3, TLN1, TMED2, TMEM176B, TNC, TNFRSF12A, TOP2A, TOR1AIP1, TRH, TTK, TTLL3, TXNDC5, UCP2, UPP1, UTF1, VIM, WDR76, WLS, WSB2, YIPF3, YPEL3, YWHAB, ZFP42, ZIC3

Column: 12859_2019_2599_MOESM2_ESM.xlsx-Top300gene-D3E
Genes (276): ABI1, ACTB, ACTN1, ACTN4, ADAM9, ADD1, AHNAK, AK1, AKT1, AMOTL1, ANXA1, ANXA2, ANXA3, ANXA5, APP, ARF4, ARL8A, ARPC1B, ARPC2, ARPC5, ATP6AP1, ATP6V0E1, B2M, BASP1, BMP1, BSG, BTG2, CALD1, CALR, CAPN2, CAPZA2, CAVIN1, CCN4, CCND2, CCNG1, CD44, CD81, CDC42BPA, CDC42BPB, CDC50A, CDH11, CDKN1A, CDKN2B, CENPB, CHPF, CKAP4, COL12A1, COL1A1, COL4A1, COL4A2, COL5A2, COPB1, COPS9, CPE, CRIM1, CRIP2, CRYAB, CTSA, CTSB, CTSD, DAP, DDB1, DENND5A, DERL1, DYNLL2, EFEMP2, EHD2, EPHX1, ERGIC1, ESD, EXT2, FAM114A1, FAM120A, FKBP1A, FKBP9, FLNA, FLNB, FLNC, FN1, FNDC3B, FST, FSTL1, FURIN, GALNT2, GASK1B, GNAI2, GNAS, GNB1, GNS, GOLIM4, GORASP2, GPX8, GRB10, GRINA, GSK3B, GSN, GSTO1, GTF3C1, HSP90B1, HSPG2, ID3, IGF1R, IGF2R, IGFBP7, IKBIP, ITGAV, ITGB1, ITM2B, ITM2C, ITPRIPL2, JAK1, KCTD10, KIF1C, KLF6, LAMP1, LAMP2, LAPTM4A, LGALS1, LMNA, LOX, LOXL2, LPP, LRP1, LRRC58, MACF1, MAGED1, MANF, MAP1LC3A, MARCKS, MBNL1, MBNL2, MFGE8, MGAT2, MLEC, MMP14, MPC2, MSRB3, MTFR1L, MYADM, MYH9, MYL6, MYOF, NFAT5, NFIC, NIBAN2, NID1, NISCH, NPTN, NRP1, NXN, OAT, P4HB, PAK3, PALM2AKAP2, PARVA, PCDHGA1, PCDHGA10, PCDHGA11, PCDHGA12, PCDHGA2, PCDHGA3, PCDHGA4, PCDHGA5, PCDHGA6, PCDHGA7, PCDHGA8, PCDHGA9, PCDHGB1, PCDHGB2, PCDHGB4, PCDHGB5, PCDHGB6, PCDHGB7, PCDHGC3, PCDHGC4, PCDHGC5, PDIA3, PDLIM7, PHLDA3, PLEC, PLOD3, PLS3, PLSCR3, PMEPA1, PMP22, PPP1R14B, PPP2CB, PRKAR1A, PRNP, PRRX2, PRSS23, PSAP, PTP4A2, RAB11A, RAB2A, RB1CC1, RBMS1, RCN2, REEP5, RELA, REXO2, RHEB, RHOA, RPL29, RPL34, RPLP1, RPN2, RPS19, RRBP1, RTN4, RXYLT1, S100A10, S100A11, S100A6, SAMD4A, SAR1A, SCN1B, SCOC, SDC1, SDC2, SDC3, SDCBP, SELENOK, SELENOM, SENP5, SERINC1, SERINC3, SERPINH1, SH3BGRL, SH3PXD2A, SLC25A4, SLC39A1, SLC39A13, SLC39A6, SLC39A7, SOX4, SPARC, ST3GAL5, STRN3, SURF4, TAF10, TAGLN, TCF25, THBS1, TIMP2, TIMP3, TLE5, TLN1, TM9SF2, TM9SF3, TMED2, TMED9, TMEM59, TMSB4X, TNFRSF12A, TPM1, TPM4, TRIM44, TRIO, TSC22D2, TTLL3, TUBA1A, TULP4, TXNDC5, UBC, UBE2H, UBE2V1, UNC5B, USP5, VIM, VTI1B, WLS, WSB2, YIPF3, YWHAB, ZYX

Column: 12859_2019_2599_MOESM2_ESM.xlsx-Top300gene-Monocle2
Genes (269): ACTA2, ACTB, ACTG1, ACTN1, ADAMTS1, AHNAK, AK1, ALDOA, ANXA1, ANXA2, ANXA3, ANXA5, APLP2, APOE, APP, ARF4, ARHGDIA, ARPC1B, ASAH1, ATP5F1E, ATP5MK, ATP6V0C, ATP6V1F, AXL, B2M, BASP1, BEX3, BGN, BSG, CALD1, CALM1, CALM2, CALR, CALU, CANX, CAPNS1, CAV1, CAVIN1, CAVIN2, CCN1, CCN2, CCN4, CCND1, CCND2, CCNG1, CD44, CD63, CD81, CDKN1A, CFL1, CKAP4, CLIC4, CLTC, CNN2, CNN3, COL11A1, COL12A1, COL1A1, COL1A2, COL3A1, COL4A1, COL4A2, COL5A1, COL5A2, COL8A1, COX4I1, COX6C, COX8A, CPE, CRIM1, CRTAP, CTSB, CTSD, CTTN, CXCL12, CYP1B1, DBN1, DDB1, DDOST, DEGS1, DSTN, DYNC1I2, DYNLL1, DYNLT3, EEF1A1, EEF1G, EI24, ELN, EMP1, ERGIC1, ESD, F2R, FAT1, FBLN2, FBLN5, FKBP1A, FLNA, FLRT2, FN1, FNDC3B, FST, FSTL1, FTH1, GABARAP, GAPDH, GASK1B, GNAI2, GNAS, GNB1, GNG12, GPC4, GPX1, GRB10, GRN, GSN, GSTO1, H1-2, HBEGF, HDLBP, HK1, HMGA2, HMGB2, HMOX1, HSP90B1, HSPA8, HSPG2, ID3, IGF2, IGF2R, IGFBP5, IGFBP7, IQGAP1, ITGAV, ITGB1, ITM2B, ITM2C, KLF6, LAMP1, LAMP2, LAPTM4A, LGALS1, LMNA, LOX, LOXL2, LPP, LRP1, LRRC58, LY6S, MAN2A1, MAPRE1, MARCKS, MBNL1, MFGE8, MGP, MLEC, MMP2, MORF4L2, MSN, MTPN, MXRA8, MYADM, MYH10, MYH9, MYL6, NCAM1, NEDD4, NID1, NME2, NPC2, NRP1, P4HB, PABPC1, PAFAH1B2, PALM2AKAP2, PDIA3, PERP, PFN1, PGAM1, PHLDB2, PICALM, PIP5K1C, PKM, PLEC, PLS3, PMAIP1, PMEPA1, POU5F1, PPIC, PPP1R14B, PRKAA1, PRKAR1A, PRNP, PRSS23, PSAP, PTBP1, PTGES3, RABAC1, RCN2, REEP5, RFLNB, RHOA, RHOQ, ROMO1, RPL11, RPL29, RPL34, RPL37A, RPL4, RPL41, RPLP1, RPS4X, RPS5, RTN4, S100A10, S100A11, S100A4, S100A6, SAR1A, SAT1, SCD5, SERF2, SERINC1, SERP1, SERPINE1, SERPINE2, SERPINH1, SH3BGRL, SKI, SLC25A4, SLC39A6, SPARC, SQSTM1, SSR3, STX7, SURF4, TAGLN, TCEAL9, TEAD1, THBS1, THY1, TIMP2, TIMP3, TINAGL1, TM4SF1, TM9SF3, TMED2, TMSB10, TMSB4X, TNC, TNS1, TPM1, TPM4, TPT1, TRIM35, TSC22D2, TSPAN3, TUBA1A, TXNDC5, UBC, UNC5B, VCL, VGLL3, VIM, WDR1, WLS, WSB2, YBX1, YWHAB, YWHAZ

Column: 12859_2019_2599_MOESM2_ESM.xlsx-Top300gene-SCDE
Genes (223): ACSS1, ACTA2, ACTB, AHCY, AHNAK, ALPL, ANP32A, ANXA2, APOC1, APOE, APP, B2M, BEND4, BEX1, BEX4, BGN, BTF3, CALD1, CALU, CAVIN1, CCN4, CCND2, CD44, CD81, CDH1, CDKN1A, CECR2, CENPW, CHCHD10, CLDN6, COL12A1, COL1A1, COL1A2, COL5A1, COL6A1, COL8A1, CPE, CRIPTO, CTDSPL, CTH, CTSB, CTSD, DCTPP1, DCUN1D3, DHX16, DKC1, DPY30, DQX1, EEF1A1, EEF1B2, EFCC1, EIF2S2, EPCAM, ESCO2, ESRRB, FBXO15, FGF4, FHL3, FKBP1A, FMR1NB, FN1, FOXH1, FXYD6, GAPDH, GLDC, GMFG, GMNN, GNAS, GNL3, GRB10, GSTA4, GSTO1, GSTT2, GTSF1L, H2AZ1, H3-3A, HMGA1, HMGB1, HMGB2, HNRNPA1, HSF2BP, HSP90AA1, HSP90AB1, IFITM1, ITGB1, KLHL31, L1TD1, LDHB, LEFTY2, LGALS1, LIN28A, LOX, LPP, LRP1, LRRC34, LRRC58, MARCKS, MIF, MMP2, MND1, MOB1B, MT-ATP8, MT-CO2, MT-ND1, MT-ND6, MXD4, MYBL2, NACA, NANOG, NASP, NECTIN1, NPM1, NUCLEOLIN, OOEP, OTX2, P4HB, PGC, PLS3, PMEPA1, POU5F1, PPP1R14B, PRSS23, PSAP, PWWP3B, PYCARD, RASGRP2, RDM1, REPIN1, REXO2, RIF1, RPL10A, RPL10L, RPL12, RPL13, RPL13A, RPL14, RPL15, RPL18, RPL18A, RPL19, RPL21, RPL23A, RPL24, RPL26, RPL27, RPL27A, RPL28, RPL3, RPL32, RPL35, RPL36, RPL36A, RPL37, RPL39, RPL6, RPL7, RPL8, RPL9, RPLP0, RPS10, RPS11, RPS12, RPS13, RPS14, RPS16, RPS17, RPS20, RPS23, RPS24, RPS25, RPS26, RPS28, RPS29, RPS3, RPS3A, RPS6, RPS7, RPS9, RPSA, RTN4, S100A11, S100A6, SALL1, SALL4, SERINC1, SERPINE2, SERPINH1, SET, SH3BGRL, SHMT1, SINHCAF, SLC25A5, SLC2A3, SNRPE, SNRPG, SOX2, SPARC, STMN1, STMN2, SYNGR1, TAGLN, TCL1A, TDRD12, TET1, THBS1, TIMM23, TIMP2, TJP3, TMSB4X, TPM1, TRH, TRIM6, TRIML1, TST, TUBB, UBA52, UCP2, UPP1, UTF1, VIM, ZFC3H1, ZFP42, ZIC3

Column: 12859_2019_2599_MOESM2_ESM.xlsx-Top300gene-SINCERA
Genes (280): ABI1, ACTN1, ADAM9, AHNAK, AK1, AKT1, ANXA1, ANXA2, ANXA3, ANXA5, APP, ARF3, ARF4, ARF5, ARL8A, ARPC1B, ARPC2, ARPC5, ATP6AP1, ATP6V0E1, ATXN7L3B, AXL, B2M, BASP1, BMP1, BSG, BTG2, CALD1, CALM3, CALR, CALU, CAPN2, CAPNS1, CAPZA2, CAVIN1, CCN1, CCN4, CCND2, CD44, CDC42BPA, CDH11, CDKN1A, CDKN2B, CENPB, CKAP4, CMPK1, CNN2, COL12A1, COL1A1, COL5A1, COL5A2, COL8A1, COPB1, CPE, CRIM1, CRIP2, CRYAB, CTBP1, CTSA, CTSB, CTSD, CYP1B1, DAP, DAZAP2, DDA1, DEGS1, DERL1, DRAP1, DYNLL2, DYNLRB1, DYNLT3, EFEMP2, EPHX1, ERGIC1, ESD, EXT2, F2R, FAM114A1, FAM120A, FAT1, FKBP1A, FLNA, FLNB, FLNC, FLRT2, FN1, FNDC3B, FSCN1, FST, FSTL1, GALNT2, GASK1B, GNAI2, GNAS, GNB1, GNB2, GNS, GOLIM4, GORASP2, GRB10, GRINA, GSK3B, GSN, GSTO1, HNRNPA0, HSPG2, ID3, IGF1R, IGF2R, IGFBP7, IKBIP, ITGAV, ITGB1, ITM2B, ITM2C, ITPRIPL2, JUND, KCTD10, KDELR2, KIF1C, KLF6, LAMP1, LAMP2, LGALS1, LMNA, LOX, LPP, LRP1, LRRC58, MAEA, MAGED1, MANF, MAP1LC3A, MAPRE1, MARCKS, MBNL1, MBNL2, MFGE8, MGAT2, MIDN, MLEC, MMP14, MMP2, MPC2, MSRB3, MTPN, MYADM, MYL6, MYO1C, MYOF, NDN, NFIC, NIBAN2, NID1, NISCH, NPDC1, NPTN, NRP1, OAT, OSTF1, P4HB, PALM2AKAP2, PARVA, PCDHGA1, PCDHGA10, PCDHGA11, PCDHGA12, PCDHGA2, PCDHGA3, PCDHGA4, PCDHGA5, PCDHGA6, PCDHGA7, PCDHGA8, PCDHGA9, PCDHGB1, PCDHGB2, PCDHGB4, PCDHGB5, PCDHGB6, PCDHGB7, PCDHGC3, PCDHGC4, PCDHGC5, PDIA3, PGLS, PHLDA3, PLEC, PLS3, PLSCR3, PMEPA1, PPIC, PPP1R14B, PPP2CB, PRDX5, PRKAR1A, PRNP, PRRX2, PRSS23, PSAP, PTMS, PTPN14, QSOX1, RAB10, RAB11A, RAB2A, RBMS1, RCN1, RCN2, REEP5, RER1, REXO2, RHEB, RHOA, ROCK2, RPL29, RPN2, RRBP1, RSU1, RTN4, S100A11, S100A6, SAMD4A, SAR1A, SARAF, SDC1, SDC3, SDCBP, SELENOM, SERINC1, SERINC3, SERPINH1, SH3BGRL, SH3BGRL3, SH3GLB1, SLC25A4, SLC39A1, SLC39A13, SLC39A6, SLC39A7, SOX4, SPARC, SQSTM1, SURF4, TAF10, TAGLN, TCF25, THBS1, TIMP2, TIMP3, TLE5, TLN1, TM9SF2, TM9SF3, TMED2, TMED5, TMED9, TMEM59, TNC, TNFRSF12A, TPM1, TPM4, TSPAN3, TTLL3, TUBA1A, TULP4, TXNDC5, UBC, UBQLN2, UNC5B, VAPA, VCP, VIM, VTI1B, WDR1, WLS, WSB2, YIPF3, YWHAB, ZYX

Column: 12859_2019_2599_MOESM2_ESM.xlsx-Top300gene-SigEMD
Genes (282): ABHD12, ACTA2, ACTB, ACTN1, ADAM9, ADIPOR1, AEBP1, AGA, AHNAK, AKT1, ANXA1, ANXA2, ANXA3, ANXA5, AP3S1, APP, ARF4, ARHGAP45, ARHGDIA, ARHGDIB, ARPC1B, ARPC5, ATP6AP1, ATP6V0C, ATP6V1F, AXL, B2M, BASP1, BGN, BMP1, BSG, CALD1, CALM1, CALR, CALU, CAPN2, CAPNS1, CAVIN1, CBFB, CCN1, CCN2, CCN4, CCN5, CCND2, CCNG1, CD44, CD63, CD81, CDKN1A, CENPB, CKAP4, CLPTM1L, CNN2, COL12A1, COL1A1, COL1A2, COL4A1, COL4A2, COL5A1, COL5A2, COL6A1, COL8A1, CPE, CRELD2, CRIM1, CRIP2, CTSB, CTSD, CTTN, CTXN1, CYP1B1, DCTN6, DDAH1, DDB1, DDOST, DENND5A, DNAJB4, DYNC1I2, DYNLL2, DYNLT3, E2F6, EFEMP1, EFEMP2, EGLN1, EI24, EIF4EBP3, EMILIN1, EMP1, EPDR1, EPHX1, ERGIC1, ESD, F2R, FAM114A1, FAT1, FBLN2, FBLN5, FBN1, FHL2, FKBP1A, FLNA, FN1, FST, FSTL1, FXYD5, GABARAP, GALNT18, GASK1B, GNAS, GNB1, GOLIM4, GRB10, GRINA, GRN, GSN, GSTO1, GYG1, H2BC12, HMGA2, HOXA5, HSPA5, ID2, ID3, IFFO2, IGF2R, IGFBP7, ING1, ITGAV, ITGB1, ITM2B, ITM2C, ITPRIP, JAG1, KLF6, LAMP1, LAMP2, LAPTM4A, LBH, LDAF1, LGALS1, LHFPL6, LHX9, LOX, LOXL2, LPP, LRP1, LRRC58, LTBP1, MANF, MAPRE1, MARCKS, ME1, MFAP2, MFGE8, MGAT2, MGP, MIDN, MLEC, MMP2, MSN, MTPN, MXRA7, MXRA8, MYADM, MYH10, MYL6, MYLIP, MYO1C, NDN, NDUFA2, NENF, NIBAN2, NISCH, NRP1, OAT, OSTM1, P4HA3, P4HB, PALM2AKAP2, PCDHGB2, PDIA3, PDLIM7, PEDS1, PERP, PHLDB2, PLEKHO1, PLS3, PLSCR3, PMAIP1, PPIC, PPP1R14B, PRDX5, PRKAR1A, PRNP, PRSS23, PSAP, PSMG3, PXDN, QSOX1, RBMS3, RCN1, RCN2, RFLNB, RHOB, RHOBTB3, RHOC, RNASEK, ROMO1, RPL29, RPL34, RPS6KA1, RRAGC, RTN4, S100A10, S100A11, S100A6, SACK1H, SAR1A, SARAF, SCARF2, SDC1, SDC2, SELENOW, SELP, SERINC1, SERPINE1, SERPINE2, SERPINH1, SH3BGRL, SIRT7, SKI, SLC25A24, SLC25A38, SLC25A4, SLC36A1, SLC39A13, SLC39A6, SLC39A7, SNAI1, SNAPIN, SPARC, SQSTM1, SSR3, SURF4, TAGLN, TES, THBD, THBS1, THBS2, TIMELESS, TIMP2, TIMP3, TINAGL1, TM9SF3, TMED2, TMEM192, TMEM50A, TMSB4X, TNC, TNS1, TPM1, TPM2, TPM4, TSC22D2, TSEN54, TSPAN17, TSPAN3, TSPO, TUBA1A, TWIST2, TXNDC5, UBC, UQCC1, VEZF1, VIM, VOPP1, WDR1, WDR26, WLS, WSB2, YWHAB, ZYX
